Paper: PMC9853173
Gene lists read by software from the paper's tables and supplementary files (Rummagene). Names were converted to human gene symbols, whatever the organism studied; row order is not kept.

Column: Table_2.xlsx-Sheet1-Gene
Caption: expressed between CAD and healthy controls according to differential analysis of the GSE20680 data (**Supplementary Table 2**)  82 DEGs in GSE20680  Click here for additional data file
Genes (76): PTH GMFB MMP9 LEFTY1 TNFSF10 PSMC1 JAK2 TUBB3 S100B CD79B CMTM2 CCL23 APOBEC3H WNT5A SORT1 CYBB EPOR NR2F1 CD48 TNFRSF13C NRTN FABP7 AR CTSS PSMD10 IL21R TNFSF15 S100P S100A7 HMGB1 GDF10 MARCO S100A9 PGRMC2 ANGPTL3 RBP7 RELB SOS2 MMP12 LGMN CCL7 PSMD2 SLIT1 MICB FGFR3 APOH GMFG LTBP3 S100A8 SCGB3A1 TYMP ROBO1 CAT TYROBP SEMA3A FABP2 THRA SERPINA3 MCHR1 FABP12 S100A12 CD70 CKLF NFATC1 MAP2K1 TLR8 NMBR MICA IL25 SEMA7A SLIT2 NR1D1 CRIM1 GALP IL1R2 TNFSF18

Column: Table_1.xlsx-gene-IRG
Caption: GSE20681 dataset. The Immunology Database and Analysis Portal (immPort) database provided the 1793 IRGs (**Supplementary Table 1**)  1793 immune-related genes  Click here for additional data file
Genes (1375): DEFA5 CYSLTR1 KIR2DS4 KIR2DL4 RLN1 FGFR3 CD79B PDYN PDCD1 IL22 ANGPTL7 CST4 LIMS1 CSF2RA HTR1A PPP3R2 PAK3 ANOS1 DEFB128 PLXNB1 LHB CD1B RBP2 CCL24 PAK2 FLT1 IL21 ARAF IL36B IL18 TGFBR1 XCR1 MC2R CSF2 IRF5 CRHR2 GDNF TLR3 MAPK3 ISG20L2 SEMA5A IRF9 S100A9 MLN CD40 CHP2 NCR3 CSK GALR3 MASP1 ADM HLA-DOA VEGFA CCL16 APOBEC3F DUOX1 S100A3 MUC4 EPGN MX1 CBLC NR2F1 RASGRP3 VCAM1 PIK3CB BID CGB3 PSMC3 GREM2 NR1D1 IL21R CXCL3 APOBEC3C TMSB15B SEMA4F IGF2 RXRA SDC3 OBP2B ITK IL17RD FCGRT IL38 ADIPOQ TSLP NR0B1 PSMD13 NOD1 NDRG1 IL24 NR5A2 AGRP MUC5AC FABP5 NODAL IL23R SYK BPI PRKCA LOC102723407 NR5A1 PSMC5 PGRMC2 KIR2DL2 CGA IL3 SEMA3G NAMPT CAMP IL33 RABEP2 PGLYRP4 AKT2 TYK2 S100G TKFC SORT1 PLXND1 NOX5 PROK2 OLR1 FGFR1 HLA-DRB5 IL5 RETNLB PSMD10 IRF7 CRP IL1R1 LCN15 DEFB4B IGH CCL4 GCGR SCT CMTM4 PDGFA AQP9 VTN SKIC2 GRAP2 SEMA6B KNG1 GPI DEFB106B KIR2DS1 ANGPTL5 EDN2 TAFA5 CD86 ROBO2 IL7R CD81 CALR CCL3L1 HTR3B PSMD3 PTGER1 AKT1 NPPB TYROBP THPO ADRM1 GPR17 NFATC1 IL20RA DEFA4 TMPRSS6 VAV1 GHRH PRTN3 BMP8A LRP1 SEMA4B PML MSTN LCP2 PSMB8 SFTPD PSMD2 GLP1R AR FGF16 AEN RFXAP RAET1E ENDOU IL33R SEMA6C RXFP1 RARA DEFA1 RARG TNFSF11 SP1 PIK3CG INS-IGF2 PGLYRP1 FAM3B TYMP CCN3 CALCRL RXFP2 CD3G KIR2DL1 PPY CORT DEFB124 CCK IFNL1 S100P IFNL2 ILK KIR3DL2 IL2RG CD70 PTH2 ROBO3 SFTPA1 RLN2 VGF TNFSF13B GALP NFKB1 DEFB4A UBR1 CCR10 AIMP1 MCHR1 GDF11 ACKR2 TGFBR2 C5 OGFR FCN2 S100A10 TNFRSF10A SEMA4G PTGER2 CCN1 APOBEC3H SEMA6D CCR9 LHCGR XCL1 HLA-DMA APOD SERPINA3 NFYB DEFB116 FGFR4 S1PR2 OPRM1 ANGPTL6 PTN TNFSF12 GALR2 LOC102724971 PRL BRAF PROC SEMG1 LTF DEFB113 HBEGF PF4V1 AGER NPY CSF3 OSGIN1 F2RL1 GNLY CSRP1 DEFB106A CXCR2 TAFA3 HLA-B IL25 PIK3R1 CRH SDC1 CCL21 TLR4 TAP1 CCL26 CD4 NRTN TMSB10 EPOR TNFRSF10B CYBB PTGDS INHBB CGB8 MAPK1 DEFB105A CDH1 CDC42 NR2F2 GDF10 PSMD11 OSTN SLC29A3 HSPA1L GAST DEFB112 AVPR1B AMELX CSPG5 ADA2 KIR3DL3 PDIA3 GPHA2 NR2C2 MAP2K1 CD19 SEPTIN7 DMBT1 PSMC2 MBL2 CRLF1 IL3RA FGA IL17D BCL3 CSF2RB ADRB2 CCL11 XCL2 CCL5 PRDX1 NFKBIZ TRH DEFB107B OASL SAA1 CCL18 LTBP4 RORC ORM2 TNFRSF11B MARCO PENK CXCL1 COLEC12 PSME3 NR2C1 IL4R GLP2R IL1B IL6R MANF LYZ HSPA5 HSPA6 IL11RA GIP PPBP MAP2K2 LCN2 CXCR6 NPFF GPR32 HTR3E PTH TAPBP NR4A3 ARRB1 AMH GMFB LTBP1 CD1E HLA-DRB4 NCK2 SCGB3A1 MIA ITGAV B2M TEK SCTR CCR3 MALT1 NTF4 IFNA4 KIR2DS3 KIR3DL1 TAP2 PDGFRB IL18R1 PDGFRL GRK2 DEFB129 NCR1 CMTM7 S100A16 PRDX2 S100A7A IFNE CCL4L1 CETP CCL17 HJV TNFRSF1A CLEC11A ADIPOR1 SSTR5 SEMA5B SBDS CXCL13 TUBB3 RELA LEFTY2 LCN9 INSL6 CCL25 IFNA5 APOBEC3A INPP5D IL9 CRABP1 TLR8 DEFA3 CIITA CRIM1 PGR TNFRSF17 ALB OSM FSHB CXCL17 RSAD2 SPINK5 SEMA3F BMP15 PROK1 CXCL9 INSL4 RAC1 DEFB110 TNFSF4 PDGFD SEMA4A IFNA1 ELAVL1 RBP4 CCR8 PLXNB2 NDP NR2E1 FLT3 PLAUR NPPA CXCL11 HLA-G TNFRSF1B SERPIND1 AREG SFTPA2 TACR1 HLA-F IL27 TAPBPL RBP7 CTSB PTK2 BIRC5 MSR1 ERAP1 BRD8 PDGFB FGF11 CCL4L2 NFKBIA ADIPOR2 PI15 TNFRSF13B LRSAM1 CD247 CXCL2 IL20RB RASGRP1 TRIM22 DEFB121 GFAP GDF3 GNRH1 HCK ACKR3 GH2 AZGP1 CER1 SYTL1 IL19 TNFRSF14 PSMC1 NOS2 CCL23 CHUK GHR KLRC1 OAS1 PLAAT4 CASP3 PGF PTX3 IL12RB2 UCN2 SCG2 PMCH SEMA4D S1PR1 IFNA14 ANGPTL2 IL13RA1 PTH2R NOX1 CSH1 PAEP TSHR TINAGL1 ZYX PDGFC ITGAL IFI30 NLRX1 RBP1 VIM MTNR1B FGF17 AHNAK BPIFA1 IGF2R HSPA8 HLA-DMB NGF TBK1 FGF22 IL31RA INS TXK NOS1 LPA PLXNB3 ARG2 FABP4 SEMA7A ESRRG ESR1 NFKBIB IL1RN PTPN6 EDNRB CCL20 TFRC FCER1G CBL CSF3R FGF1 CCL14 IL1RAP PTGER3 FLT4 NCR2 TRAF3 IL17RE CMTM1 INHBA IRF3 CTSS SLC40A1 IFNGR2 HLA-DQA2 CALCB CCL3 CXCL10 LACRT LGR6 HSPA1B GDF6 NRG4 DEFB108B JUN FPR2 LTBR DCD TNFSF10 KIR2DL5A HDGFL3 S100A14 BMPR1B SDC2 GKN1 CD8A RBP5 PTGS2 LTBP2 MX2 BMP6 STC2 LYN PRF1 SLC22A17 HSPA4 DEFB135 IL26 CCL27 IFITM1 GDF2 S100A6 NR3C1 SLPI RORB GREM1 PTK2B PDGFRA TNFRSF9 PTGDR NCOR2 PGC CD320 SST BPIFA3 CCL2 CD209 INHBC CXCR3 IL13RA2 PTH1R PF4 STAT3 CGB7 CD48 NPPC OXTR TRIM27 DEFB115 AGTR2 CXCL5 NGFR TLR1 CREB1 S100A13 UMODL1 CD14 SEMA3C CRIPTO ANGPT4 MR1 FCGR2B IL12RB1 SAA2 ROBO1 FGF18 SHC4 IKBKG PCSK1 POMC TG FCGR3A TNFRSF11A TEC EDN3 CXCL14 TLR7 ACVR2A PPP3R1 NR1H4 CD244 CMTM2 MC1R SOCS1 CD40LG HLA-A PLTP CMTM3 CCL22 C5AR1 ANGPT1 BPIFB6 TANK CHP1 GNAI1 PGLYRP2 LANCL1 IL17F BTC TCHHL1 LGR4 SEMA3E CANX SOS1 INSL5 KIR2DS5 JAG1 HTR3C HLA-DRB1 FGF21 IL31 MAP3K8 TGFA BPIFC IL34 PSMC6 CARD11 CGB5 DEFA6 ZAP70 LEFTY1 ADCYAP1R1 CXCL8 ACVR1B IL17A CSH2 FOS TNFSF13 PRLHR TOR2A LBP IKBKB ULBP2 INHBE CRIPTO3 TK2 SLIT2 IFNLR1 DEFA1B LTBP3 FGF14 RNASE3 LGMN CRABP2 IL13 PSMD7 FGR FGF8 JAK2 IGF1R DEFB130A RXRB COLEC10 INSR UTS2B ECPAS TNF APLN STING1 CYLD TPM2 ARTN GDF5 UTS2 TMSB4X RORA RARB PSMD5 HSPA2 TMSB4Y DCK IFNGR1 TNFRSF25 NR1H3 RABEP1 HLA-DQA1 GZMB HTN3 PLXNA4 IFNA21 NPR1 PYY PLXNA3 IFIH1 SPAG11A LAT PSME1 NR1I3 CXCL12 TGFB2 TRIM5 DEFB131A GBP2 HSP90AB1 LCN6 CMTM8 AGTR1 FGFRL1 BMP2 MCHR2 TAFA4 FABP2 FSHR NRG2 EED CD3D PPP3CC FLT3LG ESR2 FGF12 SH3BP2 HTN1 ICOS IL16 ULBP1 VEGFB TNFRSF12A RIGI PTPRC PSMD6 CCL15 CD3E GDF15 THBS1 DAXX LTB BMP7 LIF CDNF ICAM2 IRF1 FGF7 RFXANK CD79A SEMG2 CCL28 LCNL1 DEFB103B LIFR MET RNASEL HLA-E IL17RA GUCA2A IL17C STAB2 IFNB1 DEFB119 AKT3 PLAU LECT2 TNFAIP3 ADM2 DEFB104B ITGB2 PAK1 S100A12 RHOA NR6A1 CHGB BMP8B ELN ANGPTL4 APOBEC3G IL1A SHC3 FGF19 NR3C2 SH2D1B SEMA3D AMBN LCN8 CMA1 BST2 PSMD1 PLCG2 ABCC4 NTF3 MICB CX3CR1 LTB4R2 TNFRSF10C NUDT6 DLL4 SHC2 CLCF1 LMBR1 LEAP2 NR4A2 CTSG TCF7L2 VAV2 IL11 HGF HFE HLA-DPA1 PIK3R3 NFYC IFNAR1 HTR3A FPR1 BPIFB1 ESM1 PPP3CA FGFR2 NTS ACVR2B CCL19 LILRB3 MAP3K14 PAK5 MC3R CALCR PSMD8 TAFA1 KITLG IFNA17 CD72 IGK CXCR1 IL7 NFYA SOCS3 GH1 SEMA3B MDK SEMA6A GRB2 GNRH2 UBXN1 CR2 FGF5 IL2RB PMP2 HAMP NOD2 S100A2 DEFB127 CD1C S100Z FGF20 CMTM5 ACVRL1 IL10RB NFATC3 SLC11A1 MAVS VIPR1 TNFRSF8 NR1D2 IL2 PSMC4 KLRC2 IL12A IL15 AGT PIK3R2 NR0B2 HLA-DRB3 DKK1 IL2RA TNFSF15 MAPT TNFRSF18 CMKLR1 NR2F6 CBLB RETN FAM3D PLXNA2 IL6ST CTSL IL5RA CACYBP PIK3CD INSL3 DEFB114 CD1D BACH2 DES FGF6 GPER1 VIP PDK1 VEGFC SECTM1 TAFA2 CCR1 PSMD4 PTGFR ACTG1 FGF3 AP3B1 MMP9 IKBKE IL32 PLXNA1 PPARG SEMA3A PPP4C VIPR2 PNOC KLRC3 EDNRA F2R ACTA1 IL20 NRP1 MIF FABP6 MPO SSTR1 CXCL6 CCR7 RAET1G GNRHR NOX3 IL17RB DEFB126 PLXNC1 LGR5 ESRRB ZC3HAV1 RAC3 VDR IGF1 IL27RA STC1 BLNK SPAG11B CCN2 CTSE TNFSF14 CD22 IL18RAP CCL1 TNFSF9 IL15RA IDO1 IL36R IL22RA1 C8G IFNAR2 BMPR2 PSPN RFX5 PDIA2 FGF13 CTF1 IL36G CKLF RELB HTR3D CXCR4 RAC2 GHRL GPR33 GRP MC4R FCGR3B KLRD1 RNASE7 MYDGF UNC93B1 BMP10 GRN NOX4 KLRC4 OPRD1 DEFB123 RAF1 CX3CL1 ANGPTL3 IL37 CLDN4 IFNA2 BECN1 THRA CNTF TSHB BMP4 PAK6 NRP2 MAPK8 PSMD14 IL10 C5AR2 IL6 WNT5A HDAC1 ENG TAC1 HCST SLURP1 IL9R PIK3R5 R3HDML TNFRSF19 SDC4 NRAS WFDC2 PPARA EREG GAL LMBR1L DEFB107A RAET1L HLA-DQB1 NR1H2 RNASE2 SEMA4C NFKBIE PTGER4 PAK4 BMP3 THRB DDX17 WFIKKN1 CRLF2 NENF NFATC4 CELA1 KDR TNFRSF13C HSPA1A S100A8 SLIT1 UCN3 FYN HLA-C NRG1 FGF23 DEFB136 NRG3 FAM3C FIGNL2 CD74 CCL7 EGF PLCG1 BPIFA2 GIPR IFNW1 CXCL16 PLA2G2A IL1R2 FABP7 CGB2 GHRHR IL12B LALBA BMP5 CCRL2 DEFB131B ERAP2 ISG20 HLA-DPB1 CMTM6 RLN3 TGFB1 HLA-DRA FGF4 CTLA4 SOS2 PIK3CA IFNK TNFSF8 SEM1 CNTFR ELANE IL4 AVP DHX58 ACKR1 S100A1 EPPIN REG3G PGLYRP3 TNFRSF6B PI3 IL36A ORM1 PDF TNFSF18 TNC CCR6 PROCR IL10RA TMSB15A SH2D1A SHC1 TGFBR3 OXT SPP1 HNF4G HDGF IFNG PRLR INHA AVPR1A NFAT5 EDN1 KRAS ECD UCN VAV3 LCN12 PPARD HNF4A GDF1 S100A5 ACVR1C REG1A OBP2A NPR3 EPO CD1A CHGA S100B GHSR DEFB130B CRLF3 IFNA13 SOD1 FGF9 MPL CAT OPRK1 VEGFD CD8B CCR4 QRFP FABP12 NMB BTK FAS TRHR OPRL1 BMP1 OGN TRPC4AP CCL8 KLKB1 CXCR5 CLEC4M HLA-DOB BPHL TXLNA EBI3 PTAFR GSK3B CGB1 HMOX1 DEFB118 NR2E3 HRG ISG15 STAT1 SSTR2 FABP3 PCSK2 DEFB134 KLRK1 EIF2AK2 ACO1 NEO1 FABP9 NR1I2 S100A7 CCL13 CDK4 NEDD4 EGFR JAG2 IFNL3 BPIFB2 PRKCQ APLNR CSF1R HRAS TNFRSF4 NR4A1 MTNR1A PRKCB C3AR1 HSP90AA1 KCNH2 C3 GCG LTB4R GPHB5 BDNF MASP2 DEFB125 PSME2 CCR5 PLSCR1 FGF2 CSHL1 ANGPTL1 LEPR DUOX2 AVPR2 BPIFB3 LCN10 PTGDR2 HMGB1 BMPR1A KL MAPK14 DEFB103A ESRRA NFATC2 SLC10A2 KIR2DL3 DEFB104A DEFB132 CRHR1 CYSLTR2 OSMR CALCA MMP12 MICA LTA CSF1 LCK GMFG LCN1 IFNA6 TGFB3 AZU1 IFNA7 ZC3HAV1L CCL3L3 IGL IL22RA2 IREB2 IFNA8 ANXA6 ICAM1 TNFRSF10D ULBP3 AMHR2 PRLH RXRG MLNR JUND DEFB105B TPT1 NMBR IFNA10 PPIA IL17RC PPP3CB A2M S100A11 PTHLH IFNA16 TIE1 BCL10 TFR2 LEP CD28 SRC ADRB1 BPIFB4 ADAR TLR2 APOH FASLG FURIN APOM RXFP3 GDF9 IL36RN TNFRSF21 IL23A PRKCG IL17B ACKR4 NCK1 PTPN11 GDF7 JAK1 DEFB1 IAPP FGF10 CHIT1

Column: Table_3.xlsx-64_drugs-Gene
Caption: one inhibitor and antagonist drug with controversial effects, and 15 as yet undetermined drugs (**Supplementary Table 3**)  Marker gene-targeted drugs  Click here for additional data file
Genes (5): SLIT1 MAP2K1 FGFR3 S100A8 MICB
